Source: Rummagene, which extracts columns of genes from supplementary tables. Genes are given as human symbols even where the study used another organism, and not in the table's order.

Genes (7): AGER, ALOX5, CASP8, GSDMD, NLRP3, PLCG1, STING1
Column: MCO2-5-e785.nxml-TABLE_1-Target

Paper: PMC11496570
